Source: Rummagene, which extracts columns of genes from supplementary tables. Genes are given as human symbols even where the study used another organism, and not in the table's order.

Genes (2451): A1BG, ABAT, ABCA1, ABCB4, ABCB5, ABCB9, ABCC9, ABCE1, ABCF3, ABCG1, ABI1, ABL2, ABR, ACAA1, ACACA, ACADM, ACIN1, ACKR2, ACKR3, ACKR4, ACLY, ACOX1, ACOX2, ACP5, ACSL4, ACTN1, ACTR10, ACTR1A, ACTR1B, ACTR2, ACTR3, ACVR1B, ACVR2A, ADA, ADAM10, ADAM17, ADAM8, ADAMDEC1, ADCY5, ADCY7, ADCYAP1, ADD1, ADD2, ADGRE1, ADGRF4, ADGRF5, ADGRG3, ADH4, ADH5, ADIPOQ, ADK, ADM, ADORA2A, ADORA3, ADRA1A, ADRA1B, ADRA1D, ADRB1, ADRB2, ADRB3, ADRM1, ADSS1, ADSS2, ADTRP, AGA, AGBL4, AGBL5, AGER, AGO1, AGO3, AGO4, AGPAT5, AGT, AGTR1, AHCTF1, AHCY, AHSG, AICDA, AIF1, AIFM1, AIMP1, AIRE, AK7, AKAP8, AKAP8L, AKIRIN2, AKT1, AKT3, ALAD, ALAS2, ALCAM, ALDOA, ALDOC, ALOX5, AMBP, AMFR, AMH, ANG, ANGPT2, ANGPT4, ANK1, ANKRD17, ANKRD54, ANO6, ANP32B, ANP32E, ANPEP, ANXA1, ANXA3, AP1G1, AP1M1, AP1M2, AP1S2, AP1S3, AP2A2, AP2B1, AP2M1, AP2S1, AP3B1, AP3D1, APAF1, APBB1IP, APC, APLF, APLN, APOA1, APOA4, APOC2, APOC3, APOD, APOE, APOH, APP, APRT, APTX, AQP3, AQP4, AQP9, AR, ARF1, ARF6, ARG1, ARG2, ARHGAP1, ARHGAP9, ARHGEF2, ARHGEF7, ARID4A, ARID5A, ARIH2, ARK2C, ARMC6, ARMC8, ARNT, ARPC1A, ARPC1B, ARPC2, ARPC3, ARPC4, ARPC5, ARSA, ARSB, ARTN, ASAH1, ASF1A, ASF1B, ASH2L, ASL, ASS1, ASXL2, ATAD5, ATF2, ATG12, ATG5, ATG7, ATG9A, ATM, ATP11A, ATP11B, ATP11C, ATP1B1, ATP1B2, ATP1B3, ATP2B1, ATP6AP1, ATP6AP2, ATP6V0A1, ATP6V0A2, ATP6V1D, ATP6V1G2, ATP6V1H, ATP7A, ATP8A1, ATP8A2, ATP8B4, ATR, ATRX, ATXN1L, AURKB, AXIN1, AXL, AZGP1, AZI2, B4GALT1, B9D2, BABAM1, BAD, BAHD1, BAIAP2, BAK1, BANK1, BAP1, BATF, BATF2, BATF3, BAX, BBC3, BCAP31, BCAR1, BCL10, BCL11A, BCL11B, BCL2, BCL2A1, BCL2L1, BCL2L11, BCL6B, BCR, BDKRB1, BDKRB2, BDNF, BECN1, BGLAP, BIRC2, BIRC3, BLK, BLNK, BMAL1, BMI1, BMP4, BMP5, BMP6, BMPR1A, BMX, BNIP3L, BPI, BPIFA1, BPIFB2, BPIFB3, BRAF, BRI3, BRK1, BSCL2, BSG, BTK, BTLA, BTRC, BUB1B, BUB3, C1QA, C1QB, C1QBP, C1QC, C1R, C1RL, C1S, C4BPB, C5, C5AR1, C6, C7, C8A, C8B, C9, CA2, CAB39, CACNA1D, CACNB3, CACNB4, CADM1, CALCOCO2, CALCR, CALM2, CALM3, CALR, CAMK1D, CAMK2A, CAMK2B, CAMK2D, CAMK2G, CAMK4, CAND1, CANT1, CANX, CAP1, CAPG, CAPN1, CAPZA1, CAPZA2, CAPZA3, CAPZB, CARD9, CARM1, CARTPT, CASP2, CASP3, CASP7, CASP9, CAST, CAT, CAV1, CBFA2T3, CBFB, CBL, CBX3, CCL1, CCL14, CCL17, CCL19, CCL20, CCL21, CCL22, CCL25, CCL26, CCL28, CCL5, CCN2, CCNA2, CCNB1, CCNB2, CCND3, CCR1, CCR10, CCR2, CCR3, CCR5, CCR6, CCR7, CCR8, CCR9, CCRL2, CCT2, CCT8, CD101, CD14, CD164, CD180, CD200, CD226, CD247, CD27, CD274, CD276, CD28, CD300LF, CD300LG, CD320, CD34, CD36, CD37, CD3D, CD3E, CD3G, CD4, CD40LG, CD48, CD5, CD53, CD58, CD59, CD63, CD68, CD69, CD70, CD74, CD79A, CD79B, CD80, CD81, CD83, CD84, CD86, CD8A, CD9, CD93, CD99L2, CDA, CDAN1, CDC14B, CDC37, CDC42, CDC42EP2, CDC42EP4, CDC50A, CDC73, CDCA5, CDH17, CDK1, CDK6, CDK7, CDKN1A, CDKN1C, CDKN2B, CEBPA, CEBPD, CEBPE, CENPA, CENPC, CENPH, CENPK, CENPL, CENPM, CENPN, CENPO, CENPP, CENPQ, CENPT, CENPV, CENPW, CEP290, CERT1, CFD, CFH, CFI, CFP, CFTR, CH25H, CHAF1A, CHAF1B, CHD2, CHEK1, CHEK2, CHGA, CHI3L1, CHID1, CHMP1A, CHRNA7, CHRNB2, CHRNB4, CHST3, CHST4, CHUK, CIAPIN1, CIB1, CIITA, CISD2, CITED1, CITED2, CKAP4, CLCF1, CLDN1, CLDN18, CLEC12A, CLEC12B, CLEC1B, CLEC2B, CLEC4F, CLEC4G, CLEC5A, CLEC7A, CLN8, CLOCK, CLPTM1, CLTA, CLTC, CLU, CMKLR1, CMTM3, CMTM6, CMTM7, CNIH1, CNN2, CNOT4, CNOT7, CNP, CNPY3, CNR1, COCH, COL1A2, COL24A1, COL3A1, COL4A2, COLEC10, COLEC11, COLEC12, COMMD3, COMMD9, COMP, COPB1, COQ7, CORO1A, COTL1, CP, CPB2, CPLX2, CPN2, CPNE3, CPPED1, CPT1A, CPT2, CRACR2A, CRCP, CREB1, CREB3, CREBBP, CREG1, CRHR1, CRIP1, CRIP3, CRIPTO, CRISPLD2, CRK, CRTC3, CRYAA, CRYAB, CSF2, CSF3, CSF3R, CSK, CSNK2B, CST7, CSTB, CTC1, CTCF, CTF1, CTLA4, CTNNA1, CTNNB1, CTNNBIP1, CTNNBL1, CTPS1, CTR9, CTSB, CTSC, CTSE, CTSH, CTSS, CTSW, CTSZ, CUEDC2, CUL1, CX3CL1, CX3CR1, CXADR, CXCL10, CXCL12, CXCL13, CXCL14, CXCL16, CXCL17, CXCR3, CXCR4, CXCR5, CXCR6, CYFIP1, CYFIP2, CYLD, CYRIB, CYSLTR1, CYSTM1, DAB2, DAG1, DAPK1, DAPK2, DAPK3, DAPP1, DAXX, DBH, DBN1, DBNL, DCLRE1C, DCN, DCST1, DCSTAMP, DCTN1, DCTN3, DCTN4, DCTN5, DCTN6, DDC, DDIAS, DDIT3, DDIT4, DDOST, DDX41, DDX6, DDX60, DEFB1, DEFB128, DEGS1, DERA, DGAT1, DHPS, DHRS7B, DHTKD1, DHX58, DHX9, DIAPH1, DICER1, DKK1, DLD, DLG1, DLL3, DLL4, DMTN, DNAJA3, DNAJB9, DNAJC13, DNAJC3, DNAJC5, DNASE1, DNASE1L3, DNASE2, DNM2, DNMBP, DNMT3A, DOCK1, DOCK10, DOCK11, DOCK2, DOCK7, DOCK8, DOK2, DOK3, DPP4, DPY30, DPYD, DRD2, DROSHA, DSC1, DSN1, DSP, DTX1, DTX3L, DUSP10, DUSP22, DUSP3, DYNC1I1, DYNC1LI1, DYNC1LI2, DYNC2H1, DYNC2LI1, DYNLL1, DYNLL2, DYNLT1, DYRK3, DYSF, EBI3, EBP, ECSIT, EDA, EDN1, EDN2, EDN3, EDNRA, EDNRB, EEF1E1, EEF2, EFEMP1, EFNA2, EFNA3, EFNA4, EFNB1, EFNB2, EFNB3, EGR1, EGR3, EIF2AK1, EIF2B1, EIF2B2, EIF2B4, EIF2B5, EIF2S1, EIF5A, EIF5A2, EIF6, ELANE, ELF1, ELF2, ELF4, ELMO1, ELMO2, ELMOD2, ELN, EMD, EMP2, ENDOG, ENDOU, ENO3, ENPP2, ENPP3, ENPP4, EOMES, EP300, EPAS1, EPB42, EPCAM, EPHB3, EPHB4, EPO, EPRS1, EPS8, ERAP1, ERAP2, ERBB2, ERCC1, ERCC2, ERCC3, ERCC4, ERCC5, ERCC6, ERCC8, EREG, ERO1A, ERP44, ESAM, ESR1, ETS1, ETV2, ETV6, EVI2B, EVL, EXOC1, EXOC6, EXOSC3, EXOSC4, EXOSC5, EXOSC6, EXOSC9, EZR, F11R, F2, F2RL1, F3, F7, FABP3, FABP5, FADD, FAF2, FAM20C, FAM3A, FANCC, FARP2, FASLG, FAU, FBN1, FBXO4, FBXO7, FBXO9, FBXW11, FBXW7, FCER1G, FCGR2B, FCMR, FCRL1, FECH, FEN1, FER, FFAR2, FGA, FGF10, FGF2, FGF21, FGF23, FGFR1, FGFR2, FGG, FGL2, FGR, FKBP1A, FKBP1B, FLI1, FLNB, FLOT1, FLOT2, FLT1, FLT3, FLT3LG, FN1, FNIP1, FOS, FOSL2, FOXC1, FOXE1, FOXF1, FOXG1, FOXJ1, FOXL1, FOXM1, FOXN1, FOXO1, FOXO3, FOXP1, FOXP3, FSHB, FSHR, FST, FSTL3, FTH1, FTL, FUBP1, FUCA1, FUCA2, FXN, FYN, FZD7, FZD8, FZD9, FZR1, G6PD, GAB2, GAB3, GABPA, GADD45G, GAL, GALNS, GALNT2, GAPT, GAS6, GATA1, GATA2, GBF1, GCA, GCH1, GCLC, GCLM, GCNT1, GCSAML, GDF11, GDI2, GEM, GFER, GFI1, GFI1B, GFRA1, GGH, GGT1, GH1, GHR, GHRH, GIT1, GJB2, GJB6, GLA, GLB1, GLG1, GLI3, GLMN, GLO1, GLRX, GLRX5, GLTP, GM2A, GMFB, GMFG, GMPR2, GNAO1, GNL1, GNRH1, GNS, GOLGA7, GOLPH3, GON4L, GP1BA, GP2, GPAM, GPATCH3, GPATCH4, GPC1, GPC3, GPER1, GPNMB, GPR15, GPR171, GPR174, GPR18, GPR183, GPR33, GPR65, GPR68, GPRC5B, GPS2, GPSM3, GRAP, GRB14, GRB2, GRB7, GREM1, GRM5, GRN, GSDMD, GSK3A, GSK3B, GSN, GSR, GSS, GSTA4, GSTP1, GTPBP1, GUSB, GYG1, GYPC, GZMA, GZMM, HADHA, HAMP, HAND2, HAT1, HAX1, HBP1, HCK, HCLS1, HCN1, HCN2, HCST, HDAC1, HDAC2, HDAC3, HDAC4, HDAC5, HEBP2, HECTD1, HELLS, HELT, HERC6, HES1, HES5, HESX1, HEXB, HFE, HGSNAT, HHEX, HIC1, HIF1A, HIPK1, HIPK2, HK1, HK3, HLX, HMGA1, HMGA2, HMGB1, HMGB2, HMGB3, HMGB4, HMGCR, HMGCS2, HMGN2, HMOX1, HMOX2, HNF1A, HNF4A, HNRNPD, HNRNPK, HOXA5, HOXA7, HOXA9, HOXB3, HOXB4, HOXB6, HOXB8, HOXC4, HP, HP1BP3, HPRT1, HPS1, HPSE, HPX, HRAS, HRH2, HS1BP3, HSD17B10, HSD17B4, HSD3B7, HSF1, HSH2D, HSP90AB1, HSP90B1, HSPA6, HSPA8, HSPA9, HSPB1, HSPD1, HSPH1, HTR1B, HTR2A, HTRA1, HUWE1, HVCN1, HYAL2, ICAM1, ICAM2, ICAM3, ICAM4, ICAM5, ICMT, ICOS, ICOSLG, ID2, IDE, IDH1, IDO1, IFI30, IFI35, IFI44, IFI44L, IFI6, IFIH1, IFIT5, IFNAR2, IFNB1, IFNG, IFNGR1, IFNGR2, IFNK, IFNLR1, IGF1, IGF1R, IGF2, IGF2R, IGFALS, IGFBP2, IGFBP5, IGSF6, IHH, IKBKE, IKBKG, IKZF1, IKZF3, IL10, IL10RB, IL11, IL12B, IL12RB1, IL12RB2, IL13, IL13RA1, IL13RA2, IL15, IL15RA, IL17A, IL17B, IL17C, IL17D, IL17RA, IL17RC, IL18, IL18BP, IL18R1, IL19, IL1A, IL1B, IL1R1, IL1R2, IL1RAP, IL1RN, IL2, IL20, IL21, IL21R, IL22, IL23A, IL23R, IL24, IL25, IL26, IL27, IL2RA, IL2RB, IL31, IL31RA, IL33, IL33R, IL38, IL4, IL5, IL5RA, IL6, IL6R, IL6ST, IL7, IL7R, IL9, ILF2, ILF3, ILK, IMPDH2, ING2, INHA, INHBA, INHBB, INPP4B, INPPL1, INSR, IPO4, IPO7, IQGAP1, IQGAP2, IRAK1, IRAK1BP1, IRAK2, IRAK3, IRAK4, IREB2, IRF1, IRF2, IRF2BP2, IRF4, IRF6, IRF8, IRF9, IRGC, IRS1, ISG15, ISG20, IST1, ITCH, ITFG2, ITGA1, ITGA2B, ITGA3, ITGA4, ITGA5, ITGA6, ITGA9, ITGAL, ITGAM, ITGAV, ITGAX, ITGB2, ITGB3, ITGB3BP, ITGB5, ITGB7, ITK, ITM2A, JAG1, JAG2, JAGN1, JAK1, JAK2, JAM2, JAM3, JCHAIN, JMJD1C, JMJD6, JUN, JUNB, JUP, KAT2A, KAT2B, KAT6A, KAT6B, KAT8, KCMF1, KCNA3, KCNAB2, KCNE2, KCNJ8, KCNMA1, KCNMB1, KCNN4, KCP, KDELR1, KDM1A, KDR, KIF11, KIF15, KIF16B, KIF18A, KIF22, KIF23, KIF2A, KIF2C, KIF3A, KIF3B, KIF4A, KIF5A, KIF5B, KIFAP3, KIT, KITLG, KL, KLC1, KLC2, KLF1, KLF10, KLF13, KLF2, KLF4, KLF6, KLHL6, KLK5, KLRF1, KMT2E, KPNB1, KRAS, KRT1, KRT25, KYNU, L1CAM, L3MBTL3, LAG3, LAMP2, LAMP3, LAMTOR1, LAMTOR2, LAMTOR3, LAT, LAX1, LBP, LCAT, LCK, LCN2, LCP1, LCP2, LEAP2, LEF1, LEO1, LEP, LEPR, LFNG, LGALS1, LGALS3, LGALS8, LGMN, LGR4, LIF, LIG4, LIMK1, LITAF, LMNA, LMNB1, LMO1, LMO2, LMO4, LNPEP, LONP1, LOXL2, LOXL3, LPCAT1, LPO, LPXN, LRCH1, LRG1, LRP2, LRP5, LRRC17, LRRC32, LRRC7, LRRC8A, LRRFIP2, LRRK1, LRRK2, LSM14A, LST1, LTA, LTA4H, LTB, LTB4R, LY6D, LY86, LY96, LYAR, LYL1, LYN, LYST, LYZ, M1AP, MAD1L1, MAD2L2, MAEA, MAFB, MAG, MAGT1, MALT1, MANBA, MAP2K1, MAP2K2, MAP2K4, MAP2K6, MAP2K7, MAP3K14, MAP3K3, MAP3K5, MAP3K7, MAP3K8, MAPK1, MAPK10, MAPK14, MAPK8IP1, MAPK9, MAPKAP1, MAPKAPK2, MAPKAPK3, MAPKAPK5, MASP1, MASP2, MATK, MATN4, MATR3, MAVS, MAX, MB, MBD1, MBD2, MBD3, MBP, MCM2, MCM3AP, MCOLN1, MCOLN2, MDM2, ME2, MECOM, MED1, MED23, MEF2C, MEIS1, MEIS2, MELK, MEN1, MEOX1, MERTK, MET, METTL3, MFAP2, MFAP5, MFHAS1, MFNG, MGAT5, MGST1, MID1, MID2, MIF, MIMS2, MIS18A, MIS18BP1, MIXL1, MKNK2, MLEC, MLF1, MLH1, MLST8, MME, MMP1, MMP12, MMP14, MMP2, MMP21, MMP25, MMP28, MMP7, MMP8, MMP9, MNX1, MOG, MOSPD2, MOV10, MPP1, MPZL2, MRC1, MS4A1, MS4A2, MSH2, MSH6, MSN, MSRA, MST1, MSTN, MTBP, MTHFD1, MTNR1A, MTOR, MTTP, MTUS1, MUC15, MUC20, MUL1, MX1, MXD1, MXI1, MYB, MYC, MYD88, MYL11, MYL9, MYO10, MYO18A, MYO1C, MYO1E, MYO1F, MYO1G, MZB1, N4BP2L2, NAA10, NAMPT, NAP1L1, NAP1L2, NAP1L4, NAPEPLD, NAPRT, NASP, NBL1, NBN, NCAM1, NCAPD2, NCAPD3, NCAPG, NCAPH, NCBP3, NCF1, NCF2, NCF4, NCK1, NCK2, NCKAP1, NCKAP1L, NCKIPSD, NCOA6, NCOR1, NCR3, NCSTN, NDFIP1, NDRG1, NDUFC2, NDUFS6, NEDD4, NEK4, NEK6, NEU1, NF1, NFAM1, NFASC, NFATC1, NFATC2, NFATC3, NFE2, NFE2L2, NFIL3, NFKB1, NFKB2, NFKBIA, NFKBID, NFKBIZ, NGB, NGF, NGFR, NHEJ1, NIPAL3, NIT2, NKAP, NLRC5, NLRP12, NLRP6, NLRX1, NMI, NMNAT2, NOC2L, NOG, NONO, NOS1, NOS2, NOTCH1, NOTCH2, NOX4, NPC2, NPFF, NPM1, NPPA, NPY, NPY1R, NPY2R, NPY5R, NQO1, NR1D1, NR1H2, NR1H4, NR3C1, NR4A3, NR5A1, NRARP, NRAS, NRG1, NRROS, NSMCE2, NT5C3A, NTRK1, NTRK2, NUAK1, NUDCD1, NUDT1, NUDT21, NUGGC, NUP62, NUP85, NUSAP1, OGG1, OGT, OIP5, OLR1, ONECUT1, OPA1, OPRK1, OPRM1, ORMDL3, OSBPL1A, OSCAR, OSM, OSTF1, OSTM1, OTUB1, OTUD4, OTUD5, OTUD7A, OTUD7B, OTULIN, P2RX1, P2RX4, P2RX7, P2RY1, P2RY12, P2RY14, P2RY2, P4HTM, PA2G4, PABPC4, PACS1, PADI2, PADI4, PAF1, PAFAH1B1, PAFAH1B2, PAG1, PAGR1, PAK1, PAPPA, PARK7, PARP1, PARP10, PARP9, PATZ1, PAWR, PAX2, PAX5, PCBP2, PCGF1, PCID2, PCK1, PCMT1, PCNA, PDAP1, PDCD2, PDCD4, PDE12, PDE1B, PDE4B, PDE4D, PDGFB, PDGFD, PDGFRB, PDIA3, PDPK1, PDXK, PEBP1, PECAM1, PELI2, PELI3, PENK, PEX5, PFDN1, PFKL, PGAM1, PGF, PGLYRP4, PGM1, PGM2, PGRMC1, PHB1, PHF13, PHOX2A, PHPT1, PI3, PI4K2A, PIANP, PIAS1, PIAS3, PIBF1, PICALM, PIGR, PIK3AP1, PIK3C3, PIK3CD, PIK3CG, PIK3R1, PIK3R2, PIK3R4, PIM1, PIN1, PIP, PIP4K2A, PIP5K1C, PITX2, PITX3, PJA2, PKHD1L1, PKM, PKN1, PKNOX1, PKP1, PLA2G10, PLA2G1B, PLA2G2D, PLA2G4A, PLA2G5, PLA2G6, PLA2R1, PLAUR, PLCB1, PLCG1, PLCG2, PLCL2, PLD1, PLD2, PLD4, PLEK, PLEKHA1, PLEKHO2, PLG, PLK2, PLSCR1, PLVAP, PMCH, PML, PMP22, PMS2, PNMA1, PNP, PNPT1, PODXL2, POFUT3, POLB, POLL, POLM, POLQ, POLR3A, POLR3B, POLR3C, POLR3D, POLR3E, POLR3F, POLR3G, POLR3H, POLR3K, PON1, POPDC1, POU1F1, POU2AF1, POU2F2, POU4F1, POU4F2, PPARA, PPARD, PPARG, PPBP, PPIA, PPIL2, PPM1B, PPM1D, PPP1CA, PPP1R14B, PPP1R9A, PPP1R9B, PPP2R3C, PPP3CA, PPP3CB, PPP3R1, PPP4R2, PPP6C, PQBP1, PRAM1, PRCP, PRDM1, PRDM2, PRDX1, PRDX2, PRDX3, PRDX4, PRDX6, PRELID1, PRELP, PREX1, PRG3, PRKACA, PRKACB, PRKAR1A, PRKAR2B, PRKCA, PRKCB, PRKCD, PRKCE, PRKCH, PRKCQ, PRKD1, PRKX, PRLR, PRMT1, PRNP, PROC, PROCR, PROS1, PRR7, PSAP, PSEN1, PSEN2, PSMA1, PSMA2, PSMA3, PSMA4, PSMA5, PSMA6, PSMA7, PSMA8, PSMB1, PSMB10, PSMB2, PSMB3, PSMB4, PSMB5, PSMB6, PSMB7, PSMB8, PSMB9, PSMC1, PSMC2, PSMC3, PSMC4, PSMC5, PSMC6, PSMD1, PSMD10, PSMD11, PSMD12, PSMD13, PSMD14, PSMD2, PSMD3, PSMD4, PSMD5, PSMD6, PSMD7, PSMD8, PSME1, PSME2, PSME3, PSME4, PSMF1, PSTPIP1, PTBP3, PTEN, PTGDR2, PTGER4, PTGES2, PTGS2, PTH1R, PTK2, PTK2B, PTK6, PTMS, PTPN1, PTPN2, PTPN22, PTPN5, PTPN6, PTPRB, PTPRD, PTPRE, PTPRO, PTPRS, PTPRZ1, PTX3, PUM1, PUM2, PURB, PUS7, PYCR1, PYGL, QPCT, QSOX1, RAB10, RAB11FIP5, RAB12, RAB14, RAB17, RAB18, RAB27A, RAB29, RAB31, RAB32, RAB33A, RAB35, RAB37, RAB3A, RAB3B, RAB3C, RAB3D, RAB43, RAB4A, RAB4B, RAB5B, RAB5C, RAB6A, RAB7B, RAB8B, RAB9B, RABGAP1L, RABGEF1, RAC1, RAC2, RAD51, RAD52, RAD54L, RAE1, RAF1, RAG1, RAG2, RAP1A, RAP1B, RAP2B, RAP2C, RAPGEF1, RARA, RARG, RARRES2, RASAL3, RASGRP1, RASGRP4, RASSF2, RB1, RBBP4, RBBP5, RBBP7, RBCK1, RBFOX2, RBL1, RBM14, RBM15, RBM38, RBP1, RBP4, RBPJ, RC3H1, RC3H2, RCOR1, REL, RELA, RELT, REST, RET, RFTN1, RFTN2, RFX1, RGCC, RGN, RGS1, RGS4, RGS5, RHAG, RHOA, RHOF, RHOH, RICTOR, RIGI, RIOK3, RIPK1, RIPK2, RNASEL, RNASET2, RNF125, RNF135, RNF19B, RNF216, RNF31, RNF41, RO60, ROCK1, ROGDI, ROMO1, ROR2, RORA, RORC, RPA1, RPL13A, RPL22, RPL29, RPL30, RPL39, RPN2, RPS17, RPS19, RPS24, RPS27A, RPS3, RPS6, RPS6KA3, RPS6KA5, RPS6KB1, RRAS, RSAD2, RSF1, RSL1D1, RTKN2, RTN4, RTP4, RUBCN, RUNX2, RUNX3, RUVBL1, RWDD1, S100A1, S100A11, S100A13, S100A14, S100A8, S100A9, S100B, S100P, S1PR1, S1PR4, SAC3D1, SAMD9L, SAMSN1, SAR1B, SARM1, SART1, SART3, SASH3, SATB1, SBDS, SBNO2, SBSPON, SCAMP1, SCAP, SCARA3, SCARB1, SCIN, SCP2, SDC1, SDC2, SDC3, SDC4, SDCBP, SDHAF4, SDHC, SEC13, SEC14L1, SEC22B, SEC23A, SEC24A, SEC24B, SEC31A, SEC61A1, SEC63, SELE, SELP, SEMA3C, SEMA4A, SEMA4D, SEMA7A, SENP1, SERINC3, SERINC5, SERP1, SERPINA1, SERPINA7, SERPINB10, SERPINB6, SERPINC1, SERPINE1, SERPINF1, SERPING1, SET, SETD1A, SETD2, SFPQ, SFRP1, SFRP2, SFTPD, SFXN1, SGPL1, SGSM2, SH2B3, SH2D1A, SH3GL2, SH3PXD2A, SH3RF1, SHB, SHC1, SHH, SHMT2, SHPK, SHPRH, SI, SIAE, SIGLEC15, SIN3A, SIPA1L3, SIRT1, SIRT2, SIRT3, SIRT6, SIVA1, SIX1, SIX4, SKAP1, SKAP2, SKIC8, SKIL, SKP1, SLA, SLA2, SLAMF1, SLAMF8, SLC11A1, SLC11A2, SLC12A2, SLC13A1, SLC15A4, SLC16A3, SLC18A2, SLC1A2, SLC25A20, SLC25A38, SLC25A4, SLC25A6, SLC26A6, SLC27A2, SLC27A4, SLC2A3, SLC2A5, SLC30A10, SLC30A8, SLC32A1, SLC34A2, SLC39A10, SLC39A3, SLC3A2, SLC40A1, SLC44A2, SLC46A2, SLC4A1, SLC6A3, SLC7A10, SLC7A11, SLC7A5, SLC7A6, SLC7A7, SLC7A9, SLC8A3, SLC8B1, SLCO4C1, SLIT2, SMAD3, SMAD4, SMAD5, SMAD6, SMAD7, SMAP1, SMARCA5, SMC4, SMC5, SMC6, SMPD3, SMPDL3B, SMYD3, SNAP23, SNAP25, SNAP29, SNCA, SNCG, SNRK, SNX10, SNX4, SOCS1, SOCS2, SOCS3, SOD1, SOD2, SOD3, SOS1, SOS2, SOX11, SOX4, SOX6, SOX9, SP1, SP2, SP3, SP7, SPG21, SPIB, SPINK5, SPN, SPON2, SPP1, SPPL2A, SPPL2B, SPPL3, SPRTN, SPTA1, SPTAN1, SPTB, SPTY2D1, SQSTM1, SRC, SREBF1, SREBF2, SRF, SRP14, SRPK1, SRPK2, SRR, SRSF4, SSBP3, SST, SSTR1, SSTR3, ST6GAL1, STAR, STAT1, STAT2, STAT3, STAT6, STBD1, STING1, STK10, STK11IP, STK4, STOM, STOML2, STRA8, STUB1, STX11, STX4, STX7, STX8, STXBP1, STXBP2, STXBP4, STYK1, SUMO1, SUPT6H, SURF1, SUSD2, SUSD4, SUV39H1, SVIP, SWAP70, SYCP1, SYCP2L, SYK, SYNCRIP, SYNGR1, TAB1, TACC3, TACR1, TACR3, TAF1, TAFA3, TAGAP, TAPBP, TARBP2, TBC1D10C, TBK1, TBKBP1, TBP, TBX2, TBX21, TBX3, TCF12, TCF21, TCF3, TCF7, TCN1, TCTA, TEC, TEK, TERF1, TERF2, TERT, TESC, TESPA1, TET2, TFAP2A, TFCP2L1, TFDP1, TFF2, TFRC, TGFB1, TGFB2, TGFB3, TGFBR1, TGFBR2, TGFBR3, TH, THBD, THBS1, THBS4, THEMIS, THEMIS2, THOC1, THOC5, THPO, THRA, THSD1, THY1, TICAM1, TICAM2, TIGIT, TIMP1, TIMP2, TIMP3, TINAG, TINAGL1, TIPARP, TIRAP, TJP2, TLR1, TLR10, TLR2, TLR3, TLR4, TLR5, TLR6, TLR7, TLR8, TLR9, TLX1, TMBIM1, TMBIM6, TMEM102, TMEM115, TMEM135, TMEM143, TMEM14C, TMEM176B, TMEM178A, TMEM179B, TMEM190, TMEM63A, TMEM91, TMOD3, TMT1A, TNFAIP1, TNFAIP3, TNFAIP6, TNFRSF11A, TNFRSF11B, TNFRSF13B, TNFRSF13C, TNFRSF18, TNFRSF1B, TNFRSF21, TNFRSF4, TNFRSF6B, TNFRSF8, TNFSF10, TNFSF11, TNFSF12, TNFSF13, TNFSF13B, TNFSF14, TNFSF15, TNFSF18, TNFSF4, TNFSF8, TNFSF9, TNIP2, TNIP3, TNK1, TNRC6B, TOB2, TOLLIP, TOM1, TOP1, TOP2A, TOP2B, TOP3B, TOX, TP53, TP53BP1, TPD52, TPO, TPP2, TPR, TPRA1, TRAF2, TRAF3, TRAF3IP2, TRAF6, TRAFD1, TRAP1, TRAPPC1, TREM1, TREM2, TREML2, TRIB1, TRIL, TRIM10, TRIM11, TRIM13, TRIM14, TRIM23, TRIM25, TRIM26, TRIM27, TRIM28, TRIM29, TRIM32, TRIM35, TRIM38, TRIM4, TRIM44, TRIM56, TRIM58, TRIM59, TRIM62, TRIM68, TRPC6, TRPM2, TSC2, TSC22D3, TSC22D4, TSHR, TSLP, TSPAN14, TSPAN2, TSPAN32, TSPAN6, TSPO, TSPYL5, TTC7A, TTR, TUBB4B, TUSC2, TWIST1, TWIST2, TWSG1, TXK, TXLNA, TXN, TXNDC5, TYK2, TYMS, TYR, TYRO3, TYROBP, UBA52, UBASH3B, UBB, UBE2D1, UBE2D2, UBE2D3, UBE2I, UBE2K, UBE2N, UBE2V1, UBN1, UBQLN1, UCHL1, UCP1, UCP2, UCP3, ULK3, UNC13D, UNC93B1, UNG, USP12, USP14, USP46, VAMP2, VAMP3, VAMP7, VAMP8, VAPA, VASH1, VAT1, VAV1, VAV2, VAV3, VCL, VCP, VDR, VEGFA, VEGFB, VIPR1, VPREB3, VPS26B, VPS33A, VSIG4, VTCN1, VTN, WAS, WASL, WDFY1, WDR1, WDR5, WDR7, WIPF1, WIPF2, WIPF3, WNT10B, WNT2B, WNT3A, WNT4, WNT5A, WRN, WRNIP1, XAF1, XBP1, XCR1, XDH, XIAP, XPA, XRCC4, XRCC5, XRCC6, XRN1, YAP1, YES1, YPEL5, YTHDF2, YWHAB, YWHAZ, ZBP1, ZBTB1, ZBTB24, ZBTB7A, ZC3H8, ZEB1, ZFP36, ZFP36L2, ZMPSTE24, ZNF277, ZNF3, ZNF385A, ZNF580, ZNF784, ZNHIT1, ZP3, ZYX
Column: 41586_2020_2486_MOESM4_ESM.xlsx-Table_S43-Gene

Paper: PMC8075899 (part 2 of 3)
